Source: Rummagene, which extracts columns of genes from supplementary tables. Genes are given as human symbols even where the study used another organism, and not in the table's order.

Genes (6): MRPL22 RASGEF1B CCND2 ACSL5 ABI3 GIP
Column: ab-25-0070-Supplementary-1.pdf-0-BMP3

Paper: PMC12229932
